Paper: PMC12174902
Source: Rummagene, which extracts columns of genes from supplementary tables. Genes are given as human symbols even where the study used another organism, and not in the table's order.

Column: mmr-32-02-13587.nxml-Table_I-Receptor
Genes (10): CD160, CD96, KIR2DS1, KLRG1, KLRK1, LAIR1, LILRB1, NCR1, NCR2, TIGIT

Column: mmr-32-02-13587.nxml-Table_II-Target
Genes (7): CD19, CD70, CLEC12A, IL3RA, KLRK1, TACSTD2, TNFRSF17
